Source: Rummagene, which extracts columns of genes from supplementary tables. Genes are given as human symbols even where the study used another organism, and not in the table's order.

Genes (5): ERCC1, ERCC2, ERCC4, ERCC5, OCA2
Column: ott-11-3495.nxml--Allele_genotype

Paper: PMC6011878
